Gene lists read by software from the paper's tables and supplementary files (Rummagene). Names were converted to human gene symbols, whatever the organism studied; row order is not kept.

Genes (8): AR, ATN1, TBP, HTT, ATXN1, ATXN3, ATXN7, CACNA1A
Column: v1.xml-Table_I-Disease

Paper: PMC2964930
